Gene lists read by software from the paper's tables and supplementary files (Rummagene). Names were converted to human gene symbols, whatever the organism studied; row order is not kept.

Genes (122): DPYSL4, DAB2IP, MYL9, FKBP8, MARCKSL1, AIP, RGS17, RALGDS, RASGEF1C, PSMD3, PKP4, TIMP4, STARD3, TCF7, SLC2A13, RALY, AP1S2, TRAPPC6A, SIRT6, MAP2K1, GRK6, NDC1, BAALC, RCVRN, SLC35G2, FAM76A, PEX16, INF2, JOSD2, ATP6V1A, EI24, PPP1R11, MTA2, PIP4P2, EML5, POU6F1, EFNB1, NCAPD3, HSPB6, JAKMIP1, LMNA, MOV10L1, SV2A, SGTA, RDH11, NHLRC2, PGM1, NCDN, HAAO, FOXP1, AKAP6, LDHA, SEC61A1, DDX17, PMF1, PDGFRA, NDUFC2, EME1, CDH3, PACS1, JAG1, IFNB1, CCL13, TAF5, MYO18A, VWA5B2, PIEZO1, MPP2, ACBD3, GPS2, SHKBP1, PPP1R12B, ACTR1A, GPX5, FOXG1, TNS2, MYO1F, PNOC, USP39, NFKBIA, SAMD3, PLS3, SEPTIN1, GFER, NDUFS4, XYLT1, PTPN22, NAT10, C2, GNB1, NRIP3, MBLAC1, PTRH1, AHSG, NUP188, CSF1R, SEMA4F, RPS6KA4, SDR9C7, PLCG1, PCM1, TGIF2, SPSB2, ADGRV1, GREM2, TH, RASA4, DGKZ, FUT8, SERPINF2, DPP3, RPL13A, PGD, PPP1R14D, DLL1, SAR1A, IFNW1, SYT1, CIAO1, LIMD2, CCDC92, SPEG
Column: pone.0021635.s008.doc-0-Symbol
Caption: **Table S5**  The common miRNA-target genes that were predicted by MAMI MicroRNA Meta-Predictor shared by different miRNAs.(DOC)  Click here for additional data file

Paper: PMC3126851
